Gene lists read by software from the paper's tables and supplementary files (Rummagene). Names were converted to human gene symbols, whatever the organism studied; row order is not kept.

Genes (7): CD19, CD22, CD33, ERBB2, TF, TNFRSF17, TNFRSF8
Column: pharmaceuticals-17-01338.nxml-Table_1-Target

Genes (14): CD19, CD22, CD276, CD33, CD74, CD79B, DLL3, ERBB2, GUCY2C, IL3RA, ROR1, TACSTD2, TF, TNFRSF8
Column: pharmaceuticals-17-01338.nxml-Table_2-Target

Paper: PMC11510327
